Gene lists read by software from the paper's tables and supplementary files (Rummagene). Names were converted to human gene symbols, whatever the organism studied; row order is not kept.

Genes (5): ANK1, EPB42, SLC4A1, SPTA1, SPTB
Column: JCLA-35-e24034.nxml--Encoding_gene
Caption: HS involve ankyrin, α‐spectrin, β‐spectrin, band 3, and protein 4.2, which are encoded by ANK**1**  Genetic characteristics related to hereditary spherocytosisANK1SPTA1SPTBSLC4A1EPB42

Paper: PMC8649336
